Paper: PMC1764723
Source: Rummagene, which extracts columns of genes from supplementary tables. Genes are given as human symbols even where the study used another organism, and not in the table's order.

Column: 1746-4269-2-52.nxml--Locality
Caption: The uses of 6**2**  Food uses of plants in some areas of Calabria (Southern Italy)CRACCIARMT, SECS, MT,SECT, SSVASS, CTCSCS, MRMTMR
Genes (7): AR ASAH1 COX5A CS MCAT NDUFB6 NR3C2
